Source: Rummagene, which extracts columns of genes from supplementary tables. Genes are given as human symbols even where the study used another organism, and not in the table's order.

Genes (10): CCN1, HMOX1, IL17A, IL6, MMP2, MMP3, MMP9, NQO1, SLC7A11, STING1
Column: metabolites-15-00360.nxml-Table_2-Gene_or_Functional_Grouping

Paper: PMC12195189
